Paper: PMC5467493 (part 1 of 4)
Source: Rummagene, which extracts columns of genes from supplementary tables. Genes are given as human symbols even where the study used another organism, and not in the table's order.

Column: MOL2-11-696-s010.xlsx-Supp_Table_1-Supplemental_Table_1_Complete_list_of_genes_that_have_p53_bound_to_the_promoter
Caption: entire list of genes with GOF p53 bound to their promoter/enhancer is in Table **S1**  Table S1. Complete list of genes that have p53 bound to the promoter. Table S2. The complete list of genes that are up‐regulated by p53‐R273H at least 3‐fold in comparison to control (stably transfected with vector alone). Table S3. The complete list of genes that are up‐regulated by p53‐R273H in comparison to control and are bound by 273H = DIRECT targets. Table S4. TCGA Table. Table S5. Identification of several example genes considered to be indirect targets of mutant p53. Table S6. The complete list of genes that are up‐regulated by p53‐R273H in comparison to control and are not bound by 273H = INDIRECT targets. Table S7. Functional importance of genes found in each functional category from Table 1. Table S8. Complete list of genes that have AcH3 bound to the promoter. Table S9. Direct targets of p53‐R273H, which have increased AcH3 histone on chromatin on their regulatory sequences, in H1299 cells expressing p53‐R273H compared to empty vector. Table S10. Genes in common between p53 and AcH3 ChIP‐seq. Table S11. Requirements of TFs for three direct target genes. Table S12. Primer sequences used  Click here for additional data file
Genes (2072): ZNF165, DMAP1, DDT, NFIC, CLPB, YIF1B, RBCK1, PLXNA1, ADM, HARS1, H6PD, MRPL1, LMNB2, TFAP4, ZFYVE27, ZNF519, TK1, PIGM, YWHAE, KRAS, ANXA8L1, EHD3, PRR14L, UBE2J2, ENO1, GLRX2, NOP14, ZFP41, PRKAA1, SYT2, NRSN2, GFUS, PRRT3, ELMO1, DEPDC1, VKORC1, VPS37C, TRIB1, TXNDC12, EPOR, DPH1, CRNKL1, DHX16, TFIP11, MRPL44, PRDX3, ERCC3, SLC27A5, TSG101, ETHE1, MFSD1, ATAD2B, DLX2, TMEM95, ZBTB17, DCAF1, WASHC5, TARS2, ACAP1, LIG4, SUPT3H, KATNBL1, KLHL12, MAFK, ASL, RPS27, WASHC4, CDK11A, PRICKLE4, TRAM2, B3GLCT, YBX2, SIT1, RAD50, TTLL9, GPATCH1, TXNRD2, RLIM, CBX1, GPN2, EPB41L4B, CEBPA, EEF1G, TIMM23, EEF2K, SMG6, TPD52L2, SPR, ACP4, CEP89, PACS2, EXOG, EMILIN1, GPAM, RICTOR, COA5, SCAMP3, ELP6, CTBP2, HAT1, CDK10, SNF8, YY1, PRDM10, PPP2R5B, ALS2, SLC9A8, UVSSA, ZNF410, WDR76, TEX2, AHCYL1, CIART, SPTAN1, ARHGEF2, SMG5, POGK, UQCC1, FMNL1, GNG7, H3C14, DNAH14, RPL3, MAPK8IP3, OLA1, CCDC9, DCAF16, AGO2, GRIK5, GSS, NGRN, DSTN, CCDC107, UBE3D, STRN, HOXD9, EIF4G2, RAB18, NHP2, APBA3, SDC2, TRIQK, PPP1CA, WIPI2, GALNS, CAB39, BAG5, ZNG1B, BICDL1, DAXX, UBR2, PAK1, GOLGA5, CHMP3, SPECC1, LARP4, PHB2, CORO1C, MRPL12, LMTK2, SUN1, NCOR2, NOTCH1, ARHGAP22, CCNT1, USF2, TBC1D31, DNAJC9, ZKSCAN2, BMPR1A, TMEM167B, SPHK2, KIF20B, UBE2Z, MCFD2, CDK20, LBR, PET117, TUBGCP5, ST20-MTHFS, MRTFA, ULBP3, PAPOLA, METTL4, TACO1, ZNF33B, VDAC2, HSPA9, RANBP9, NCKIPSD, LCN12, NUS1, WARS1, DRAM2, GNAI2, SLC35B1, DAB2IP, MTX1, SELENOW, POLR2L, NRDC, CILK1, GATAD2B, PACS1, SATB2, IVD, MLLT1, PITPNC1, GNAI3, KRT83, RNF11, LHX4, HOMER1, TMEM126B, GOLM2, FBXO38, SCN8A, TTC7A, MICU2, ZBTB4, HOOK2, USP3, CUL9, SAP130, FITM2, IMPDH2, BUD13, SLC31A2, ZNF217, HSPD1, ZNF770, LMBRD2, EMC2, CLNS1A, GTPBP10, TRERF1, BMAL2, CDC26, CARNMT1, HOXC5, MGAT1, DCTPP1, CAPZA1, MPC2, MKRN3, BCL3, KLF13, ZNF155, MPC1, ACBD4, PEX1, TEFM, RASD1, SYNCRIP, PXDC1, ZNF260, CCNE1, TAF9, FNTA, OSTM1, TBL3, TBX20, MYC, IQSEC1, MARK4, MIF4GD, EPG5, ZFP1, WDR36, TNIK, MARCHF8, UBXN7, STAT3, SLC5A6, PSMC4, GAN, FAM8A1, PTP4A1, METTL13, GFM1, BDP1, GMPPB, GIN1, HELLS, TRAPPC9, ANKRD28, CEP350, ESF1, YWHAB, TBL2, CCDC150, OPA1, ZNFX1, JMJD8, SP9, XTBD1, HIRA, CMC2, MRPS17, RUNX1, MVD, NDUFV1, COPA, ICA1, VAPA, RP9, SNRPB2, CHD2, ALG10B, JOSD2, DPH5, DHX33, FAM114A2, OTUD7B, C1orf174, MCRS1, SLC25A16, TSLIG3C, DPYSL3, KCNK6, MISO1, ALG14, CBX5, GUK1, LAMC2, USP19, MRPL48, OSBPL1A, MRNIP, RSF1, GNL1, CDC42BPA, DYNLT1, CBX6, NAT10, TMEM128, RPS6KB2, GBA1, KIF16B, ALKBH2, RPL18A, ARRB1, HIVEP3, TP53TG3, HCN3, CDC73, JAK2, C20orf96, PDCL, CLN5, PSMD1, HERC1, TBCD, MAPK1, FXYD3, RERE, HDGFL3, ARHGEF11, MEF2D, DCXR, DPM3, HNRNPR, TMEM59, PERM1, KIZ, DDX31, TAF1B, SUDS3, TMEM14A, CCDC88B, TMEM223, RND3, RAP1GAP2, ZNF780A, EIF2S2, KYAT3, TMEM106B, SCAF11, MPDU1, RNF38, SGCA, MIMS1, TRMU, MTHFR, ZNF621, ECHDC2, COLGALT2, VCF1, CROCC, UBALD1, AASDH, QPCTL, TPBGL, SF3B1, HJURP, PTDSS2, SEC11A, XKR7, EIF4A3, PLB1, CELSR2, HIBCH, PDK1, INIP, CEP55, USP14, AMIGO2, MED9, SKIDA1, SH3GLB2, ZNF239, FSIP1, GSE1, RRP8, INTS5, WDR41, PPP1CB, ARID2, UCHL5, CDK4, FRAT2, PYGO2, FLT4, GOLGA3, SYNJ2, CPNE1, PSORS1C1, DMXL1, TRIM16, DDTL, EPN2, FBXW11, DHX9, HEXA, DNAJA2, IVNS1ABP, ATF7, EIF5A2, HDAC1, DLGAP4, YAE1, YBX3, PPP3R1, PAIP1, SRP9, GLOD4, ZNF574, CHEK1, ELP1, PPP1R10, TOMM5, ARHGEF1, IPPK, RALGAPB, MAP4, ARPC5L, PSMD7, BAX, SUPT7L, REEP5, MORF4L1, PHLPP1, TAF3, ANKAR, KCTD5, GOPC, RPS19BP1, ACTN4, RBBP9, NCF4, CLK2, MBTPS2, RMDN1, RIT1, DYNLT4, SBNO2, LCORL, TGIF1, ZSCAN32, SAR1A, ARHGAP29, METTL18, FANCI, KIF2C, PDXDC1, PARD6B, ATAD3A, MMADHC, SSBP4, CTDSPL2, SMC1A, CDR2L, SREK1, IRF2BPL, MAPKAP1, MYL6B, COX19, ATP6V1H, ALKBH6, TAF5L, ALG2, DHH, TMEM183A, GLS, PDCD5, PROC, ZNF580, SNX30, SMUG1, LPCAT4, ZNF420, CEP43, TIMM50, TICAM1, UQCRFS1, ARL1, TMEM129, RABGGTA, SMAGP, GON4L, RNF141, PPP1R15B, DET1, KNSTRN, TCERG1, CHCHD1, ATP5PD, MRC2, KIF9, MTIF2, RPL22, ZNF24, NPHP4, CEBPG, PC, PTGS2, TAF6, EDEM2, MYNN, CASKIN2, SCAP, SLC4A9, ZNF517, FXR2, RPL7L1, MXI1, AK7, ANP32B, B4GALT3, SPOP, AHNAK2, ZNF367, AP5Z1, ABR, DNAJC27, ZNF142, MGRN1, UQCC5, RABEP1, POLR3B, AHCYL2, STRADA, EIF5, KPNB1, TRMT61A, ATP5MF-PTCD1, PSMD12, C1orf56, CDK5RAP3, HOXC9, AGAP1, DOHH, TPRA1, BAIAP2, ATP5MK, RCOR2, OSMR, MALT1, DEK, S100A10, TNFAIP8L2-SCNM1, SYP, PHF23, CACTIN, ZFAND5, ANKRD13D, DNTTIP2, PPIG, YKT6, PRICKLE1, NUP54, TNK2, CTR9, TRIM33, TPGS2, BRD3OS, SETD2, SMIM29, MEIS2, SSRP1, SLC37A3, SRGAP1, KAT5, SDHAF4, CHRAC1, HSD17B12, PDE4DIP, WDR75, LRRK2, ZFP36L2, XPO1, SNRPD1, AGFG1, SNRPG, ADPGK, NOS3, C8orf82, ATG2B, KAT6A, LTB, ATF6, NAPG, PFAS, FADS1, TUFM, APEH, COPS8, KDM3A, CCDC142, LIFR, RAD1, KIAA0232, EIF1AD, RIN3, ELK4, ZNF500, TTPAL, SMARCAL1, EIF3CL, SRSF9, HOXD8, PRDM13, NT5E, NDUFV2, HDAC4, ZBTB40, INTS3, RELT, FOSB, THAP12, MVB12B, PAK4, PNPLA8, ARRDC3, CRCP, RNF168, ATIC, ULK2, ANXA8, WASF2, NR4A1, OAZ2, RMDN3, COX7A2, SPTLC1, CACYBP, ASPH, PRELP, PIK3CD, USP36, ITFG1, SAMM50, DZANK1, KLLN, SHF, SNX8, NOP16, CIAO3, FSD1L, PPIF, RPS17, PICK1, TMED2, WASHC2C, TSPAN4, TMEM184A, TBC1D2, SETD9, ZNF567, CDH23, CENPS-CORT, KANSL3, RIF1, MRPL24, MCM9, CHEK2, WWP1, GEMIN7, FASTKD4, KLHL31, GMEB2, VPS37B, SFR1, PLAUR, H2BC12, KAT6B, RBM4B, NT5C2, DNPEP, ARHGEF7, ZNF546, NEGR1, STOML2, DCP1A, HIPK3, ZNF221, B3GAT2, SFT2D1, ME3, FKBP15, ST3GAL5, MYEOV, TACR2, LYPD3, TP53I3, RAB31, PCLO, RNF223, SOX2, STT3B, GLG1, HIRIP3, DICER1, DOT1L, SNRPA1, NACC1, STAG1, NPRL2, VRK2, KBTBD4, ARSI, ZSCAN12, MICAL3, SYT15, CHGB, PDE4A, SLC4A3, SLC35E2B, TMEM259, C1orf53, CLPP, METTL21A, ARID1A, RNF217, KIF21A, GMCL1, RAB6A, SUCO, TCAIM, UBA2, SPATA20, NOC2L, NECAP2, ZNF226, EIF2B1, POLE, PI4KA, ORC4, PTRH1, SNX33, COG2, XPA, RIMS2, FOXRED2, XIRP2, CRIP2, TXNDC15, ALG5, EXOC3L1, PITPNB, PARP6, ACD, NEDD4, DAZAP2, SCYL3, ZNF706, DNAJC10, PCID2, BIRC5, ZBTB14, GTF3C3, RAB2A, HES3, RPS15, PTPN21, C18orf54, TAF8, SARAF, VPS51, RPF2, NABP2, SMPD4, WRAP53, LZTR1, PTPN18, AKR1B1, RPL13A, C9orf78, USPL1, WNK2, ZNHIT2, GOLGA1, EHD2, PIGU, NEK9, PSD2, NAA20, NRXN2, ZNG1E, SAMD4B, C1orf35, EIF3G, BAD, TRIM14, NUDCD3, RASSF1, HPS4, TRMT2A, ATL2, CCDC42, MAGIX, H2AC16, KDSR, ERP44, NSUN5, SIRT2, MAD2L2, APLP1, ACP2, TRPC4AP, HAUS5, ENTREP3, NRG2, RAB7A, TRIM36, FBXO43, LARS1, RPL10, RAB14, ZNF789, MADD, ZFYVE9, NUB1, LYRM2, SMU1, AAK1, KLHL22, NPLOC4, TNIP1, ZNF227, FXN, LRFN3, FIGNL2, GALNT10, POLE4, SETDB1, LRRK1, ZSCAN22, TUBB6, C1orf105, RALA, PSMB4, PREP, DYNLT2B, GNG5, SEMA6C, GORAB, STAMBPL1, KCNMA1, ABL1, CLCC1, NUP85, OIP5, LMTK1, MARCKS, DNA2, RPP40, WDR33, TP53TG3B, EPRS1, RAMAC, NBEAL2, FBF1, UBXN1, RBM17, ANGEL1, PHLDA1, GPSM2, CSRNP1, MED29, THAP7, ZNF461, CA13, KICS2, THADA, PLEKHJ1, AKIRIN1, RPRD2, SLC52A3, ZNF219, PAF1, PRRC2A, SLC2A13, DDX23, ANKRD63, GGH, NBPF11, ZNF169, SMIM45, EGFR, CPEB3, TPRKB, KCTD21, ZNF329, ATF1, SH2B3, TCP1, NFKB2, EMP1, ZDHHC12, PEAR1, ZCCHC7, MYO1B, MIA3, HPCA, ST3GAL2, NR4A3, NAPA, RALGDS, RANBP2, PSMF1, MKKS, GRAMD1A, ZNF569, GKAP1, SPARC, SFT2D2, TCAF1, TMEM107, RBMX, TTBK2, KDM5B, LRR1, BCAN, PRPSAP1, PRPF40A, PICALM, BNIP1, IL4I1, ZNF572, GUCY2D, PFDN4, CFL1, IGF2BP3, FAF2, POMT1, ASB2, AMD1, HTR5A, MAD2L1BP, TPX2, SPRYD7, CAPN1, MTFR1, DHX35, SH2B1, LMX1B, KLHDC8A, PPOX, AXL, FBXO27, RUVBL1, INO80, S100A13, TERF1, CFAP69, KIF3A, ZDHHC7, RPL18, VPS13C, TIMCC, VAMP4, DIAPH1, TRMT1L, NPRL3, PMS2, SPACDR, YPEL3, VPS4B, CYFIP1, ZNF234, UBXN6, ZNF181, ZNF653, GINS1, LSM14A, GGACT, ZNF527, FBXL5, TCF4, CCNB2, USP5, CBFA2T2, ETV2, LENG8, CCDC121, ZCCHC2, PM20D2, MED14, BCL2L13, ZBTB9, ATP9B, COX6C, PCYT1A, DUSP5, DUSP22, NHEJ1, TMEM158, CDCA8, NDUFA2, BCDIN3D, NDUFB7, FA2H, GTF3C6, IER2, ZNF839, MLST8, EZH2, RAB21, RHBDD1, CCDC8, LRRC1, DLGAP1, GCOM1, HNRNPU, SLC19A2, ASPSCR1, ZNF778, GP1BB, NOL11, GABBR1, ADAT1, COLEC11, NT5DC1, TOMM22, TOR1AIP1, DENND1B, CSAD, NOL4L, SNX1, BCL9L, IFT38, SNRPD3, GNAQ, EPHX4, METAP2, SACK1D, CCDC97, YDJC, POGZ, USP47, GNRH2, SMAD7, TOP3B, CTHRC1, ZNF92, MBD4, IMPA2, TADA1, CUL7, TEF, SDHAF1, STARD10, KLC2, AQP5, ZNF655, RNH1, COPS2, NEURL2, TAF6L, CCDC6, MC5R, ANKRD34A, OAZ1, SNRNP70, AZI2, ANKRD9, ABCD3, TLN1, GPR39, ALKBH1, CATSPERG, YBEY, BRD9, BCL10, TIMM22, SPAG4, PYGB, ZNF696, H4C2, SNX19, NOTCH4, ZNF19, NELL2, C19orf73, CTC1, NPPC, C8orf44-SGK3, PPP1R14A, ZNF793, H4C15, AUP1, TAF5, PSMD3, IGF2R, AFTPH, EED, M6PR, ACOX3, C1QL4, UBE2I, SKA2, ZNF805, NANOG, GSPT1, DNAAF3, TENT4A, MKS1, STMN1, HERC4, SLC25A32, ARL8B, MRPL55, AMZ2, AHNAK, NRROS, RMND1, ATOH7, UQCRC1, DNAJC11, INKA2, TOR1AIP2, TDRD12, UBE2L3, ELN, VWA8, CDKN1B, RASGEF1C, CDK5RAP1, RPL38, DDAH1, RPL27A, HEY1, ABCD2, ADCK5, RAPGEF1, TAOK3, SOD2, PAFAH1B3, PCTP, MINDY2, KCNIP2, RBM42, PPP3CB, IPO8, CEBPZ, FSCN1, PASK, S100A6, ATP5MC2, TARDBP, HOXA4, TRAF6, MRM2, HYLS1, EEF1A1, FSAF1, LUC7L3, CMTR1, CCDC90B, LAMC1, LMAN2, ZNF283, MBD6, RAD54L2, PIMREG, RDX, AAGAB, POPDC3, SMC6, DPH3, NCOA5, THOC5, TRIM26, ITFG2, SCRIB, TSSC4, COXFA4L3, HNRNPUL1, COL27A1, ARL16, NELFB, CCDC163, TFAM, MTG1, SLURP1, APRT, ZCRB1, CCNA2, AIFM1, DNAH5, NIPA2, TMEM235, SPRED1, PTK6, UCK2, PITPNA, UGP2, GXYLT1, TMED1, PTPN2, RCCD1, CCND3, MON1B, SRD5A3, SF3B6, TSEN15, OXLD1, TXNL1, MAP2K7, C1orf21, NMNAT1, GJB7, BAHCC1, DNMT3B, CCT4, ZNF485, RUBCN, TTLL4, DIDO1, PKD1, ADHFE1, FLYWCH1, MCUR1, VPS4A, TNRC6A, THOC1, ZKSCAN5, ZC3H15, FBP2, GLCCI1, S100A11, ZNF16, SLC35B4, LMBRD1, ATXN1L, ZNF484, EID2, METAP1D, SYNGAP1, POU5F1, PPRC1, PSMG3, FAN1, HIVEP1, EXD2, API5, ZNF230, CLINT1, EXOC2, ZNF544, RAPGEF3, DBNL, SF3B4, SLC33A1, DAGLA, HCFC1R1, BARD1, ZSCAN9, APC, ZMIZ1, CAP1, CTNNB1, SRSF2, DNAJC25, ZNF285, GLB1L, EIF3K, C19orf25, FBXO17, PPP1R37, UST, MCL1, IL11RA, BLOC1S6, TLCD1, PHF8, BCL2L1, TGFB1, TSLIG3B, SNX3, LRRC40, ZNF354B, ARHGAP1, ATG9A, INTS15, SUSD1, ZNF284, CHST8, MRPS14, ITCH, SKP1, PRDM16, TBC1D7, REPS1, CEP164, MAP3K10, IQSEC3, GIP, KCMF1, ALMS1, TMCO1, KIF11, FAM156A, METTL26, SPIN1, ZNF224, ITGA4, MPLKIP, VPS37D, OTULIN, H3-3A, UACA, IWS1, EML4, TMEM132A, ATP5MJ, WDR83, BTAF1, SH3BP4, NIPSNAP3A, TRIM37, PPP1R11, NT5C3A, ANKRD40, HYAL3, FRAT1, FRMD3, SEPTIN7, ICA1L, KIF2A, TRIP4, DDX18, GBX2, INAFM1, DSTYK, KCNN4, AKT2, E2F4, GNB1, ZNF385A, MEAK7, ADAMTSL4, SPAG9, AMMECR1L, ZNF787, CSDE1, UTP11, GCLC, CCDC144A, ATP1B1, MUS81, CALCOCO1, PMAIP1, TMEM117, SH2D3A, LMNA, SPATS2, POP4, SLC16A13, NFXL1, FAM161B, SEPSECS, RABAC1, DYNC1LI1, LAS1L, SYT7, GET4, FBXO31, POLG, RING1, EGLN2, FGF1, EDF1, FAM156B, MUTYH, TRMT6, RACGAP1, FEZ2, DNMT3A, MZT2A, BICD2, NFATC2IP, RHPN2, STAU2, LYRM4, EIF3D, TEX30, H3C4, PFKM, TRIM41, KIAA1143, AKR1A1, CHTF8, TMEM145, UBR4, GCLM, TMEM102, THG1L, WDR37, DYNLRB1, RALGPS2, EPS15, MEMO1, PMEPA1, AFG2B, KRT8, HSPE1-MOB4, MANF, ZNF585B, B3GNT7, VARS1, NUAK1, POLDIP2, SMN2, LOXHD1, UBE2L6, PPARGC1B, ACBD6, POLR2C, CTXN1, TSPAN2, COQ8B, RMC1, ZNF18, ZNF704, RAPH1, EDEM3, GPR20, COG8, VPS36, KCNJ12, FGFBP3, TWSG1, JUN, DPF1, HEXIM2, ALDH7A1, PIEZO1, NOP56, SLC22A4, FZD5, FPGS, LINGO1, TFPT, DMXL2, ZFP14, TRIM25, PFDN1, MARCHF6, TRIM47, DNAJC5, RHEB, TARS1, RTF1, PCCB, ABCB10, TAP1, CSNK1D, H2AC17, MMRN2, PURB, TIGD1, ITM2C, SNX14, S100A2, ZMYM2, WDR88, CABIN1, ZNF337, DNAAF11, TLCD5, FOXH1, CLIP3, DTX4, CCDC47, ANKRD62, ZNF235, RRAS, STK17A, BSDC1, PPM1F, NTAQ1, CHST5, DNAJC21, SLC37A4, KIRREL1, TNFRSF21, WNT5B, KCTD19, PPP1CC, ZNF540, DPP8, AMZ1, ZNHIT6, SEPTIN9, LAMTOR5, CAPRIN1, CDK13, MAZ, TCF3, BCAR3, TMEM237, GAPDHS, VPS45, RAD52, SKIL, FLCN, ALDH1A1, SERPINB6, FBXO28, TMEM203, SFXN5, ZNG1A, TTF2, CCDC87, RNF123, RPTOR, CHD3, CD160, RGPD6, DNAJC30, ZNF7, RPS16, DYRK1B, COXFA4, POLR3A, ZNF300, TMEM131, IFNGR1, POC1B, SARS2, FBL, USP32, GPATCH4, CDK5RAP2, CCHCR1, CDCA5, EIF2D, ZBTB2, PCGF6, NPM1, CACNA2D1, USP42, DENND4A, MRPL58, ZNF274, ASCC3, TMX4, ZNF280D, DUS3L, CKM, CYP2F1, SNUPN, CDYL, FBXW2, SOAT1, MRPS31, METTL25B, MAP3K12, AURKB, CREB1, CIAO2B, ZNF507, SAAL1, CIDEA, NOTCH2, PLEKHF2, NOX5, PEPD, VPS72, CD58, TMED5, ACTR5, ID3, NCAPH2, ZNF202, SLC26A6, APPL1, DNPH1, CYRIB, TMTC4, SF3B5, AIDA, U2AF2, ZNF565, SPACA6, IRS1, RFX5, PTPRH, FUT4, MSANTD2, CCDC86, PSMD8, CTSC, SNX18, DDI2, PTCH1, SSH1, RPS2, FBXW5, RAD54L, LRRC24, DEGS1, JTB, GIPR, IPMK, FAM25C, NDUFA10, CCNB1, PCCA, DDX5, LGI4, ACAD9, AVEN, RAD23A, KATNA1, TPK1, MADCAM1, CFAP20, PLEKHA8, POMT2, TAF13, PKN2, SLC50A1, BRF1, NECAB3, TREH, MAP1LC3A, NDUFC2-KCTD14, ATF2, UNC13B, SS18, ZFP82, FTL, CCNC, DHX29, CDK2AP2, DSE, ELP2, XYLB, PDF, SMIM20, ZNF629, EIF4EBP2, QTRT1, MCOLN1, RPL13, ALDOB, MYL12A, CDK11B, VMP1, USP1, PKM, PPP1R13L, C18orf21, SLC38A2, ZNF585A, ARHGEF39, NABP1, YIF1A, APBB3, ADAM10, ERF, JPT1, LZTS3, PYCR3, ZNF829, CHRFAM7A, TUBGCP6, UBAP2, TOR3A, KPNA4, SDCBP, GGT7, WDR55, FAF1, MAPK1IP1L, HSF2BP, RBAK-RBAKDN, ZNF428, PGM2, ZFP62, ZFP30, CSTPP1, RNF166, EIF1, ZFAND2A, LIMA1, MGA, E4F1, ZNF598, SLC6A6, LANCL2, SMAD6, ZC2HC1A, DENND4B, AVPI1, PTPRA, PROSER3, NDUFA3, STOM, CRYM, CDC20, CD248, HMGXB4, RAB1A, NR2F2, CHCHD2, CEACAM5, DCST1, ZNF180, TPR, GIGYF2, TSNARE1, AP1G1, RRM1, SOCS3, LATS1, TUBD1, ITGA10, ZNF354A, SLC38A3, DDX47, ARHGAP11A, TBCC, RCOR3, WTIP, ERCC1, XXYLT1, EML3, CALM2, LRRC41, ING4, COMTD1, HMGB1, CAGE1, SKIC8, ZNF570, AIG1, PRCC, PLA2G4E, MTDH, TCF7L1, PRR7, ERBIN, RNF126, HSDL2, RHBDF2, TRIM59, SLC39A13, SLC25A36, TBC1D22A, NAA40, EMC3, NRBP1, SNRPE, CACUL1, FOXJ3, TGFBR2, SCAF1, AP2S1, ARPC2, SPATA31A5, ASPG, STX8, SLC27A3, EID2B, WDR12, GRB2, VDR, KIF3B, MAGOHB, PER1, POLM, GRHPR, ADORA2B, CEP78, ENC1, NCAPG2, INO80C, BRPF1, FAU, LZTS2, PAK6, RPL8, HDAC2, CTIF, SCAND3, NCKAP5L, RPGR, YTHDF1, PXT1, PLEKHO2, DDX28, GNAL, SLC3A2, SNRNP200, ITGB3BP, PCYOX1, CSNK1G1, BTBD7, PPIL3, IGF1R, SYTL1, ALDOA, KAT7, H1-2, ATPAF1, SSBP2, FYCO1, MRPL16, APPBP2, NBPF4, USP37, TEAD1, C19orf12, FIBP, SUPT5H, PRPF3, NSD1, ALYREF, CERS6, FRMD8, ABL2, RMDN2, EEFSEC, DNAJC7, NSUN4, AZIN1, SLC1A3, DEDD2, PLAGL2, QSOX1, ATG5, OSBPL8, VEZF1, THBS1, PRSS22, TIGD7, MYO1C, AURKAIP1, ZNF292, KLHL5, CUEDC2, TRIM39-RPP21, DYNC1I1, CRYZ, TFCP2, PHLDB3, KRTCAP2, TAF10, TMEM64, EFR3A, PIK3R3, SLF2, ECH1, RPUSD2, CNEP1R1, PNPLA6, YIPF6, TMSB10, BICRA, AMDHD2, PPIL1, RPAP3, CNOT8, CDC50A, COIL, HSPA5, HDHD5, TOPORS, RHOG, BORCS8-MEF2B, TOMM40, THAP10, RPLP0, DUS1L, ZNG1F, INTS9, SIVA1, FAM53A, PSMG4, BLNK, NDEL1, CLPTM1, PIKFYVE, ATG2A, IRF2BP1, RUFY2, CIPC, NVL, ZNF599, CCNL2, DDX41, CREBRF, FTSJ3, U2AF1L4, SLC43A2, OPA3, CTDSP2, EHD1, MTHFD1L, PDLIM7, TIMP2, GLMN, SERP1, RAB8A, MSANTD3, SMN1, BAZ2B, GNE, LTO1, ATAD3B, LEMD2, UBE2E3, STX6, AKT1, CPT1A, LTBP3, C19orf47, STAT1, TTC23L, EEF1AKMT2, ACOX1, IDE, HIF1AN, ADSL, ZFAND4, NOTCH3, CNFN, PUM1, FRS3, CMBL, FANCC, TMEM267, AMBRA1, GTF2H2C, BIRC2, RRM2B, USP45, IER3, SLC5A10, TAB1, SPTBN4, TDP2, DENND3, CDC42EP3, CCDC88C, DEGS2, CLASRP, PRX, SRF, UBE2V1, EGR1, YTHDF2, DMKN, RXRB, GAA, SPRYD3, TPT1, TRIM8, SSB, ELOVL1, RIN1, ABCC10, BBS9, RGS16, UTS2B, NUP205, ARPP19, MRPL33, SEC23IP, HBQ1, CAAP1, ZNF229, FBXO46, RBBP6, IARS1, RNFT1, SEC16A, HMGN2, MYBBP1A, CENPV, AK8, NOC3L, ADK, SRP14, VGLL4, ACTB, CAPZB, MELK, CTSD, TIPRL, MAP2K1, ITSN2, RBM12B, KDM5C, LUC7L, DNAJC16, EXOSC5, WNT11, CPEB4, RNF6, NPAS4, NFIA, EML2, FAM120A, PLS1, QTMAN, SLC35F5, GDNF, ORC2, KLHL17, ZC3H3, PUF60, CIC, DYNC2I1, GFM2, ZNF607, ARID3A, PEMT, XRN2, TARS3, AAR2, LSM10, MAPT, TTLL1, WIZ, ZDHHC5, WDR87, TRAPPC1, HES1, SOS1, DOP1A, RPL21, DPM2, COMMD8, RPLP2, IER5, MED15, BBS5

Column: MOL2-11-696-s010.xlsx-Supp_Table_3-Supplemental_Table_3_The_complete_list_of_genes_that_are_up-regulated_by_p53-R273H_in_comparison_to_control_and_are_bound_by_273H_DIRECT_targets
Genes (438): PPP1R37, RERE, GTPBP10, MED15, KDM5B, TLCD1, SPIN1, NAA20, NOTCH1, ANP32B, RANBP9, MED29, RPP40, HEY1, ZNF770, SLC2A13, ACBD6, BCL10, PTPN21, FAF1, OPA3, UQCRFS1, CDCA8, TPX2, DMKN, MALT1, NDUFV2, DNA2, BCDIN3D, CEP89, SYNJ2, LIMA1, TMEM183A, GIPR, LSM10, ZNF224, ULBP3, HOMER1, SLC1A3, TRAM2, PCGF6, TBC1D7, JPT1, RPGR, GKAP1, CMC2, DEDD2, LIFR, AKT2, UCK2, SLC22A4, NOTCH3, ADSL, PRICKLE1, TAF5, ATAD3A, VDR, TXNRD2, SPARC, THBS1, PC, KIF2C, EPRS1, CLIP3, PEAR1, NAPG, ICA1, HSD17B12, TDRD12, PLEKHA8, CTHRC1, IPMK, GSS, PPP1R14A, S100A13, XTBD1, PPP1R15B, CDC20, IARS1, PAFAH1B3, ZNF507, RACGAP1, AMMECR1L, IDE, SLC25A16, EIF5, MSANTD3, STRN, LAMC2, NOTCH4, ZNF283, ERCC1, POLR3A, SSRP1, TBC1D31, PLAGL2, EXOG, CCNA2, POU5F1, ABL2, RND3, RP9, PCID2, ATP1B1, TIMM50, SLC19A2, SCAF11, MTG1, ZFYVE9, CCDC97, TIPRL, TSLIG3B, LBR, CDK5RAP1, MAP2K1, COX19, SOX2, ZNF230, CTNNB1, CEP350, RPF2, LMBRD2, KRT8, METTL18, THAP10, DYNLT2B, DPH5, MPC1, BCAR3, DPF1, USP42, ALDH1A1, NOTCH2, ZNF519, MPLKIP, CTBP2, MTHFD1L, FANCC, CHEK2, BCL3, RAPH1, APC, FANCI, TOR1AIP2, BAD, BCL2L1, DNAH14, ZNF234, ZCRB1, NANOG, TBX20, CEBPG, TTF2, CPEB4, RGS16, NSD1, RNF6, EDEM3, SLC5A10, ALKBH6, KIF21A, EGFR, PSMD8, EID2, LAMC1, HELLS, ARHGEF1, SLC3A2, GRAMD1A, ZFAND4, CDC42EP3, VDAC2, LARP4, KCNMA1, ATP5MK, MC5R, LSM14A, ATF6, SUSD1, DUSP5, MANF, AAK1, UBE2L6, CCNB1, IVNS1ABP, TEX30, EIF4EBP2, ERF, YPEL3, TRIM16, HDGFL3, GRIK5, SPECC1, TPR, RIN3, CLPTM1, GLRX2, DNAJC21, IER5, TOMM40, TRMT6, KIF3A, IGF1R, ADK, FBXO28, ENO1, GNAL, DDI2, GSPT1, WARS1, BNIP1, NVL, METTL4, ABL1, PEMT, EML2, TOR3A, HAUS5, FXN, ZNF155, PFDN1, ZFP82, CEBPA, TMX4, NUAK1, ZNF260, ZNHIT6, TGFB1, PHLDB3, CIDEA, EXOSC5, ORC4, ZNF570, KATNBL1, MRPS17, STAMBPL1, UCHL5, ALG2, CCNC, NDUFA2, RASSF1, MYO1B, USP14, POP4, RPS16, CCNT1, S100A10, PLS1, RABAC1, MAP3K10, TNIK, EPB41L4B, BCL2L13, PAF1, SLC38A2, HAT1, EPHX4, WTIP, HNRNPUL1, EGR1, BICDL1, NOC3L, RELT, GNAQ, AXL, GCOM1, KIF20B, KIF11, COQ8B, GPATCH1, MRPL12, SDC2, DRAM2, PIK3CD, BAIAP2, ETHE1, NT5C3A, PDCD5, EIF2S2, TSEN15, SEPSECS, IGF2BP3, UBE2I, GXYLT1, ARL8B, CHEK1, NCKAP5L, ZFAND5, SCAND3, TBC1D2, ZFAND2A, FEZ2, KYAT3, CCNE1, TACO1, WDR76, TRMT1L, AURKB, UBE2J2, MRPL48, ARHGEF2, NAT10, DYNC1LI1, NTAQ1, AKT1, USP45, NT5C2, TEAD1, ARHGAP11A, MELK, FBXO46, AVEN, GEMIN7, ARID2, ZFP30, LHX4, DDAH1, CPEB3, PRX, UBA2, EIF3K, KCNN4, RALA, GGACT, ITCH, RAD54L2, TIMM23, PTPN2, YIF1B, ZMIZ1, SDHAF1, EID2B, ST3GAL5, EZH2, TRIM36, RALGPS2, DNMT3B, BAX, HIVEP1, MIMS1, SLF2, CSNK1G1, HSPA5, CCDC88C, PTP4A1, NUS1, SNRPD3, MRPL58, U2AF1L4, PAK4, SYT15, CEP78, SBNO2, MAPK1, PLAUR, RHPN2, CDK11B, USF2, PPP3R1, MCUR1, ZNF569, IER3, INO80C, VAPA, H6PD, SUPT5H, AP2S1, SFR1, RBM42, ULK2, CREB1, UACA, PMAIP1, EIF1, RPAP3, TAF13, DEPDC1, TRIM8, B4GALT3, ZNF787, SPTLC1, GCLM, CCDC150, KCMF1, CEP55, AURKAIP1, DNAJC9, FLT4, ATF1, MARK4, PXDC1, EHD1, HIF1AN, QSOX1, LRRC40, GNAI3, TAF9, GNB1, WIPI2, VPS72, KIF16B, SAR1A, FBL, NFKB2, MRPL55, PPIF, TNFRSF21, MCL1, GPSM2, ACTN4, ECH1, RIT1, NDUFA3, SAAL1, KIF2A, OIP5, FLYWCH1, STX6, HES1, ZNF574, CLASRP, NELL2, TRAF6, INIP, CSRNP1, S100A11, SRD5A3, LARS1, CCDC6, GNG5, ZNF607, PSMC4, BCAN, COL27A1, ALG10B, DPH3, CCNB2, CHCHD1
